Paper: PMC12108887
Gene lists read by software from the paper's tables and supplementary files (Rummagene). Names were converted to human gene symbols, whatever the organism studied; row order is not kept.

Column: biomedicines-13-01231.nxml-Table_1-Gene; biomedicines-13-01231.nxml-Table_1-Gene_id
Genes (13): MICB ZKSCAN8 PRRT1 PHTF1 VWA7 NOTCH4 CYP21A2 ZSCAN9 MSH5 ZNF165 HLA-DRB1 HLA-DRB5 POU5F1
